Source: Rummagene, which extracts columns of genes from supplementary tables. Genes are given as human symbols even where the study used another organism, and not in the table's order.

Genes (6): IL10, IL12B, IL4, NFKBIA, NFKBIE, NFKBIZ
Column: 41479_2023_Article_120.nxml--Gene
Caption: The results of the statistical analyses on severity data are summarized in Table **4**  Summary of significant polymorphisms associated with severity and outcome of P-CAPOR (CI 95%)IL10IL12BIL4ILR1NFKBIANFKBIENFKBIZNKFBIZ

Paper: PMC10749500
